Paper: PMC3975653
Gene lists read by software from the paper's tables and supplementary files (Rummagene). Names were converted to human gene symbols, whatever the organism studied; row order is not kept.

Column: pr4012393.nxml--protein
Caption: Table **2**  List of Glycopeptides from HDL Glycoproteins with Retention Time, Their m/z Values, Glycan Composition, the Protein, the Sequence of the Peptide, and the Glycosylation SiteaHEMOFETUATRFEAPO-HKNG1A1ATANGTAPOCIII
Genes (5): AHSG APOC3 ERVMER34-1 KNG1 SERPINA1
